Gene lists read by software from the paper's tables and supplementary files (Rummagene). Names were converted to human gene symbols, whatever the organism studied; row order is not kept.

Genes (494): ABCB11, ACKR1, ACTL6B, ADAMTS19, ADAMTSL1, ADGRG7, AFF2, ALDH1A3, ALX3, ARMC3, ASIC2, ATCAY, ATP10B, ATP6V0A4, ATP8A2, AZGP1, BCAS1, BEND4, BHLHE22, BMP5, BPIFB2, BPIFB4, BTC, C10orf105, C1QL2, C1QL3, C6, C6orf141, C6orf15, C7orf57, CA10, CA3, CA9, CACNA1B, CACNG3, CACNG5, CADM3, CALY, CAMK1G, CAPSL, CARNS1, CARTPT, CBLN1, CBLN4, CCK, CCKBR, CD24, CDC14C, CDKN2A, CDKN2B, CFAP107, CFAP126, CFAP90, CFC1, CHAT, CHGA, CHODL, CHRDL2, CHRM1, CHRNA1, CHRNA4, CHRNA9, CHST8, CLCA4, CLDN22, CLEC2L, CLGN, CLVS2, CLXN, CNDP1, CNPY1, CNTN3, COL11A1, COL20A1, COL25A1, CPLX2, CPNE4, CPNE6, CRABP1, CRYGD, CRYM, CT45A3, CTAGE6, CTAGE8, CTXN3, CUX2, CXCL13, CYP2C8, DACT2, DAO, DAPL1, DCX, DDI2, DDX3Y, DEFA1, DEFA1B, DLGAP2, DLK1, DLX5, DLX6, DMRT2, DMRT3, DMRTA1, DMRTA2, DPP10, DSC1, DSG2, EBF3, ECEL1, EGFR, EIF1AY, ELSPBP1, EMX1, ENPP5, ENTPD2, EPHA6, ERAP2, ESPNL, EYA1, EYA4, F8A3, FA2H, FAM153A, FAM163B, FAM180A, FAM24B, FAM81B, FBN2, FCER2, FEZF1, FGF10, FNDC1, FOXA2, FOXD4L3, FOXD4L6, FRAS1, FREM3, FRMPD4, GABRA1, GABRA3, GABRA4, GABRA5, GABRB2, GABRB3, GABRG1, GABRG2, GAD2, GALNT13, GALNTL5, GATA4, GFRA1, GJB6, GJD2, GLRA2, GLRA3, GLYATL2, GMNC, GOLGA8O, GOLGA8T, GP1BB, GPR12, GPR139, GPR17, GPR26, GREB1L, GRID2, GRIN1, GRIN2A, GRIN2B, GRM5, GSTM1, GSTM5, GSTT2, GSX2, H2AB3, HAND2, HDC, HLA-DQA2, HMCN2, HMGA2, HMX1, HOXA11, HOXA13, HOXA2, HOXA4, HOXA7, HOXA9, HOXB13, HOXB2, HOXB3, HOXB4, HOXB5, HOXB7, HOXB8, HOXC10, HOXC11, HOXC13, HOXC5, HOXC8, HOXC9, HOXD1, HOXD10, HOXD11, HOXD13, HOXD9, HP, HPSE2, HRH3, HS3ST3A1, HSFY2, HTR5A, IBSP, IGFBPL1, IGFN1, IL13RA2, IL36B, INA, IRX1, IRX2, IRX6, JPH3, KCNA5, KCNC2, KCNE5, KCNH1, KCNH5, KCNH8, KCNT1, KDM5D, KISS1R, KLHDC7A, KLHL1, KLK6, KLRC2, KLRC3, KLRC4, KNCN, KRABD1, KRT16, KRT222, KRT5, KRT75, KSR2, LBP, LBX1, LGR6, LHFPL3, LHX1, LHX5, LHX9, LILRA4, LIN28B, LINGO2, LPAR4, LRFN5, LRRC15, LRRC61, LRRC8E, LRRC9, LRRTM4, LRTM2, LTF, LUZP2, LY6H, MAB21L2, MAG, MAGEE2, MAL2, MALRD1, MAP3K19, MBP, MDGA2, MMP1, MMP12, MMP13, MMP3, MNX1, MOBP, MOG, MYT1, MYT1L, NDN, NDST3, NEFL, NEFM, NETO1, NEUROD1, NEUROD2, NEUROD4, NEUROD6, NGB, NHLH2, NKAIN1, NKX2-1, NKX2-5, NKX6-2, NLGN4Y, NLRP4, NNAT, NPIPA8, NPNT, NPPA, NPY2R, NR0B1, NUTM2E, NXPH2, ODAD2, OPALIN, OPTC, OR2L13, OR4N2, OSR1, OSTN, OTOG, OTP, OTX1, PABPC1L2B, PABPC5, PACSIN1, PAX1, PAX3, PAX9, PCDH11X, PCDH15, PCSK2, PCSK6, PDYN, PENK, PHACTR3, PIGY, PITX1, PITX2, PLA2G2A, PLA2G5, PLCH2, PLEKHG4B, PLPPR1, PLPPR3, PNMT, PNOC, POSTN, POTEB3, POU4F1, PPFIA2, PPP1R17, PPP1R1A, PPP1R1B, PRAC2, PRDM13, PRG2, PRKG2, PRSS33, PTPN5, PTPRQ, PVALB, PWP2, RAB3C, RASSF10, RASSF9, RBFOX1, RBFOX3, RET, RFPL1, RIMS2, RIT2, RPH3A, RPRM, RPS4Y1, RTP1, RTP5, SAA1, SCGN, SCNN1B, SCRT1, SCRT2, SDR16C5, SEC61G, SEMA3A, SEMA3D, SEMA3E, SERTM1, SFRP1, SGCD, SGCZ, SH3GL2, SHH, SHISA6, SHISA7, SIK1, SIX6, SKOR2, SLC13A5, SLC14A1, SLC17A6, SLC17A7, SLC17A8, SLC18A3, SLC22A3, SLC22A6, SLC32A1, SLC44A5, SLC6A7, SLC7A10, SLITRK4, SLN, SMIM18, SMOC1, SNAP91, SNX22, SNX31, SOHLH1, SOST, SOX1, SOX10, SP8, SPHKAP, SRRM4, SRY, SST, SSTR1, ST8SIA2, ST8SIA3, STAC, STMN2, STOML3, SULF1, SV2B, SVOP, SYNPR, SYT1, SYT13, SYT4, SYT9, TAC1, TAC3, TBC1D3C, TBC1D3D, TBX5, TCEAL6, TECTB, TENM2, TENM3, TFAP2A, TFAP2B, THNSL2, TLX1, TMEFF2, TMEM125, TMEM132B, TMEM132C, TMEM132D, TMEM196, TMEM215, TMEM235, TMPRSS7, TMSB15A, TMSB4Y, TNR, TPSAB1, TRDN, TRH, TRIM29, TRIM67, TSHR, TTR, UBXN10, UGT2B17, UGT8, UNC5D, USH1C, USP43, USP9Y, UTY, VGF, VGLL2, VIL1, VIPR2, VSNL1, VSTM2A, VSTM2B, VWA3A, VWC2, WDR38, WIF1, WNK2, WNT16, WSCD2, WT1, XKR7, ZFP57, ZFY, ZNF488, ZNF727, ZSCAN1
Column: 41467_2019_11415_MOESM6_ESM.xls-top_500_genes-GBM
Caption: in each tumor type and found that many developmental pathways were enriched (Supplementary Data **3**)  Supplementary Data 3

Genes (493): ACE2, ADAM18, ADCY8, ADGRF4, ADH1B, AFM, AGR2, AGR3, AGTR1, ALDH8A1, ALDOB, ALPI, AMIGO3, ANGPTL3, ANK1, ANO5, AOC1, AOX1, APOB, APOC3, AQP2, ARHGAP40, ARPP21, ARSF, ART5, ASPG, ATP13A4, ATP6V0A4, ATRNL1, B3GALT5, B4GALNT4, BAAT, BCHE, BEX1, BIRC7, BMP5, BMPR1B, BRINP1, C11orf86, C12orf56, C14orf180, C19orf67, C1QL1, C1QL4, C1orf116, C5orf46, C6, CA4, CALCR, CAPN6, CASR, CBLN1, CCDC146, CCDC8, CCL11, CCL18, CCL20, CCL21, CCNO, CD5L, CDH22, CDH4, CDH9, CDHR1, CDHR2, CDSN, CELF5, CFAP47, CHIT1, CHRDL1, CHRNA4, CIB4, CKMT1A, CKMT1B, CKMT2, CLCNKB, CLDN22, CLEC18C, CLGN, CLIC6, CLVS2, CNTFR, CNTN1, CNTN3, CNTNAP5, COL10A1, COL11A1, COMP, CP, CPN1, CPZ, CREB3L3, CRP, CRTAC1, CRYAA, CSDC2, CTAGE15, CTSE, CTSG, CTXN3, CWH43, CXCL1, CXCL5, CXCL6, CYP11A1, CYP24A1, CYP4A11, CYP4A22, CYP4F2, DACT2, DAO, DAZ1, DAZ2, DAZ4, DCAF12L1, DCANP1, DDI2, DDX3Y, DEFA1, DEFA1B, DEFA3, DES, DMRT2, DNAJB13, DNER, DOC2A, DPEP1, DUSP9, EDAR, EDN2, EEF1A2, EFNA5, EGF, EHF, EIF1AY, ELFN2, ENPP7, ENTREP2, EPHA6, EPO, EPS8L3, ERAP2, ERBB4, ERVV-1, ESRP1, F11, F2, F5, F8A3, FABP1, FABP4, FABP7, FAM151A, FAM153A, FCAMR, FCN2, FERMT1, FGA, FGB, FGG, FIBCD1, FOSB, FOXA1, FOXA2, FOXD4L4, FOXI2, FOXP2, FREM1, FRMD1, FTCD, FXYD1, G6PC1, GABRG1, GAD1, GAL3ST3, GALNT13, GALNT5, GALNT9, GC, GGTLC3, GLP2R, GLRB, GMNC, GNGT1, GOLGA6L2, GOLGA6L6, GP1BB, GPR143, GPR15LG, GPR37, GPR42, GREB1L, GRIA3, GRIA4, GRIN2A, GSG1L2, GSTA1, GSTA2, GSTM1, GTF2A1L, GUCA2B, GYG2, H2AB3, HABP2, HAO2, HAPLN4, HMGCLL1, HMGCS2, HP, HPD, HS6ST3, HSFX2, HTR6, IBSP, IGDCC4, IGF2BP1, IGFBP1, IGFN1, IGLON5, IHH, IL20RB, IQSEC3, IRX6, ISM2, KCNK15, KCNK2, KCNK9, KCNN1, KCNS1, KDM5D, KISS1R, KLK1, KNDC1, KNG1, KRT13, KRT14, KRT16, KRT19, KRT5, KRT6A, LAD1, LBP, LCN2, LGALS12, LGALS4, LGI4, LHX1, LHX8, LIX1, LMO1, LRRC14B, LRRC15, LRRC31, LRRN4, LY6H, MAG, MAGED4, MAGED4B, MAL, MAP7D2, MAPK4, MAT1A, MCHR1, MEI4, MGAM, MGARP, MISP, MMP1, MMP12, MMP7, MNX1, MOCOS, MROH2A, MSLN, MT1G, MT1H, MT3, MTTP, MUC6, MYEOV, MYH13, MYH8, MYL3, NAP1L2, NAPSA, NCAM1, NDNF, NEFL, NEFM, NKAIN4, NKD2, NLGN4Y, NMU, NOG, NOL4, NPIPA2, NPIPA8, NPIPB15, NPTX2, NR2E1, NRAP, NTS, NUTM2F, OGN, OLIG1, OLIG2, OPCML, OR2A42, OR2T10, OXT, PADI1, PADI3, PAH, PANX2, PAPPA2, PCDH10, PCDH20, PCK1, PCP4, PCSK1N, PERM1, PGA3, PGA4, PGA5, PGAM2, PI15, PI3, PIGR, PIGY, PITX1, PITX2, PKP1, PKP3, PLA2G12B, PLA2G2A, PLG, PLPPR1, PLPPR5, PNCK, PNMA3, POF1B, POU4F1, PPP1R14D, PPP1R1A, PRAME, PRIMA1, PRKG2, PROM1, PRPH, PRR15L, PRSS12, PSAT1, PSG4, PTGER3, PTHLH, PTPN20, PWP2, RAB25, RASSF10, RBM11, RBP4, REG1A, REG1B, REG3G, REN, RGS7, RHCG, RIC3, RIMBP3B, RNF212, ROR2, RPS4Y1, S100A1, SAA1, SAA2, SAA4, SACK1B, SACK1F, SAP25, SCARA5, SCGN, SEMA3D, SEMA3E, SERPINA3, SERPINA4, SERPINA5, SFRP2, SH3GL2, SIK1, SIM1, SLC10A2, SLC12A1, SLC13A1, SLC13A2, SLC15A1, SLC17A3, SLC17A4, SLC18A3, SLC22A12, SLC22A13, SLC22A24, SLC22A6, SLC22A7, SLC22A8, SLC23A3, SLC26A9, SLC34A1, SLC34A2, SLC35F3, SLC38A4, SLC44A5, SLC4A3, SLC5A1, SLC5A12, SLC5A8, SLC6A18, SLC6A19, SLC6A20, SLC6A3, SLC9A2, SLC9A3, SLITRK2, SLITRK5, SLITRK6, SLN, SLPI, SORCS2, SORCS3, SOSTDC1, SOWAHA, SP5, SPINK1, SPINK13, SPINK5, SPOCK1, SPON1, SPTBN2, SST, ST8SIA6, STAC2, STK32A, STMN2, SULT4A1, SYT13, SYT8, SYT9, TBC1D3C, TBC1D3D, TBL1Y, TBX5, TCEAL2, TDRD9, TEX11, TEX15, THPO, TMEM130, TMEM132D, TMEM174, TMEM179, TMEM61, TMEM82, TMEM92, TMSB4Y, TOX3, TP53TG3D, TPSD1, TPSG1, TREH, TREX2, TRIM54, TRIM71, TSPAN8, TUBA3D, TUBA3E, TUBB4A, UCHL1, UGT2B17, UGT3A1, UMOD, UNC5D, UNC93A, UPK1B, USP9Y, UTY, VNN1, VWDE, WT1, ZACN, ZAN, ZFP57, ZFY, ZMAT4, ZNF385B
Column: 41467_2019_11415_MOESM6_ESM.xls-top_500_genes-KIRC
Caption: in each tumor type and found that many developmental pathways were enriched (Supplementary Data **3**)  Supplementary Data 3

Genes (497): AADAT, ADAMTS15, ADAMTS2, ADAMTS3, ADAMTS5, ADGRE3, ADGRG6, ADGRL3, ADGRL4, ADRA2A, ADRA2C, AGT, AIF1L, ALAS2, ANKRD18B, ANKRD34B, ANO2, ANO5, ANO7, ANOS1, ANXA8, APLNR, APP, AQP10, AQP9, AR, AREG, ARHGEF10L, ARPP21, ASGR2, ATP12A, BAALC, BAMBI, BEND4, BEX1, BGN, BMP2, BMX, C1GALT1C1L, C1QA, C1QB, C1QC, C1QTNF4, C1QTNF5, C3orf80, C8orf88, CA8, CACHD1, CACNA2D1, CACNA2D3, CALN1, CCDC175, CCDC187, CCL1, CCL14, CCL23, CCL24, CCNA1, CCR2, CD109, CD14, CD177, CD1A, CD1C, CD1D, CD1E, CD300E, CD34, CD96, CDC42BPA, CDH2, CEACAM6, CEMP1, CES1, CHL1, CHRNA6, CLC, CLDN10, CLEC10A, CLEC14A, CLEC2L, CLEC4D, CLEC4F, CLEC5A, CLEC9A, CLGN, CLTCL1, COL11A1, COL23A1, COL3A1, COL4A5, COL5A1, COL6A5, CPA3, CPNE7, CPNE8, CPZ, CRABP1, CRISP3, CRMP1, CROCC2, CRYGD, CSN1S1, CTAGE15, CTAGE6, CTAGE8, CTSG, CUX2, CXCL12, CYP1B1, CYP27A1, CYP2S1, CYP7B1, CYYR1, DCANP1, DDIT4L, DDX3Y, DEFA1, DEFA1B, DEFA3, DEFA4, DEFB1, DES, DIRAS3, DKK2, DLGAP2, DLK1, DLL3, DNAAF3, DNMT3L, DNTT, DOCK1, DPYSL3, DSC2, EDIL3, EFEMP1, EFNB3, EGF, EIF1AY, ELANE, ELAPOR2, EMILIN1, ENPEP, EPB41L3, EPCAM, EPHA2, ESM1, EVPL, F8A3, FABP4, FAM171A1, FAM171B, FBLN2, FBXL7, FERMT1, FLG, FLRT3, FMO2, FNDC1, FOLR3, FOXD4L4, FRG2B, FRMD6, FXYD6, G0S2, GABRD, GFRA1, GJB6, GLIS3, GLT1D1, GNG12, GOLGA6L6, GP1BB, GPC6, GSTM1, GSTM5, GSTT2B, GTSF1, GUCY2C, H2AB3, HBA1, HBA2, HBB, HBG1, HBG2, HBM, HDC, HDX, HFM1, HK3, HLA-DQA2, HOXA10, HOXA11, HOXA2, HOXA3, HOXA4, HOXA5, HOXA6, HOXA7, HOXA9, HOXB2, HOXB3, HOXB4, HOXB5, HOXB6, HOXB8, HOXB9, HPGD, HPGDS, HSFX2, HTR1F, HTR7, IGF2, IGFBP5, IGSF10, IKZF2, IL1R2, IQSEC3, IRX1, IRX3, IRX5, ISLR, ITGA9, ITGB3, JPH1, KCNA5, KCNA6, KCNE5, KCNJ8, KCNK13, KCNK17, KCTD12, KDM5D, KDR, KIAA1217, KLHL33, KRT1, KRT13, KRT17, KRT18, KRT23, LAMB2, LAMC1, LAMP5, LBP, LCN6, LGALS2, LGALS3BP, LHX6, LILRB4, LIN7A, LOXHD1, LOXL1, LPL, LPO, LRP1, LRP1B, LRP6, LRRC26, LRRK2, LTF, LUM, LY6G6F, LY86, LYZ, MAB21L1, MACROH2A2, MAFB, MAG, MALRD1, MAMDC2, MARCO, MATN4, MDFI, ME1, MEI4, MEIS1, MEX3A, MMEL1, MMP14, MMP2, MMP8, MMP9, MN1, MORC1, MPDZ, MPEG1, MPO, MRC1, MS4A3, MS4A6A, MS4A6E, MT1G, MTMR11, MUSK, MXRA5, MYBPH, MYCL, MYO18B, MYOF, MYZAP, NCKAP5, NDN, NID1, NKD2, NKX2-3, NPIPA5, NPR3, NPTX2, NR2F1, NR2F2, NTRK2, NUDT10, NXF3, OLFM4, ONECUT2, OPALIN, OR10A2, OR10A5, OR2A1, OR2A42, OR2G2, OR2G3, OR52N1, OR52N2, OVCH1, PABPC4L, PACSIN1, PADI3, PAQR9, PAX8, PCDH18, PEAR1, PEG3, PF4, PHKA1, PIEZO2, PKLR, PLA2G2F, PLBD1, PLCB4, PLPP4, PLPP7, PLSCR4, PMP22, POMC, POTEB3, PPARGC1A, PPBP, PPP1R14C, PRAME, PRDM16, PRLR, PROM1, PRR15, PRR23E, PRRT4, PRSS21, PRTFDC1, PRTN3, PTGFR, PTPRD, PTX4, PURG, PXDN, QPCT, RAMP1, RBPMS2, RD3L, RETN, RHAG, RHOXF2B, RIMBP3B, RNASE6, RND3, ROBO4, RPS4Y1, RXFP1, RXFP2, S100A12, S100A16, S100A8, S100A9, SACK1B, SAGE1, SCN2A, SCRN1, SDK2, SECTM1, SERPINB2, SEZ6L, SFRP1, SH3BP4, SHD, SHOX2, SHTN1, SIGLEC1, SIRPD, SLC16A9, SLC22A3, SLC24A3, SLC27A6, SLC28A3, SLC6A1, SLC6A19, SLC8A3, SLITRK4, SLPI, SMARCA1, SMOC2, SMPDL3A, SNX7, SORCS2, SPACA5B, SPAG6, SPATA18, SPATA31E1, SPATA31F1, SPINK2, SPOCK1, SPOCK3, SPP1, SRPX2, STAC, STOX2, TACSTD2, TBC1D3C, TBC1D3D, TCF15, TCN1, TDO2, TDRD9, TENM2, TGFBI, THAP10, THSD7A, THY1, TIFAB, TLR8, TM4SF1, TMEFF2, TMEM132C, TMEM26, TMEM265, TMEM47, TMEM63C, TMSB4Y, TMT1B, TNNI3, TP53TG3D, TPBG, TPSAB1, TPSD1, TRABD2B, TREML4, TRH, TRIM71, TRO, TSHZ3, TSKS, TSLP, TSPAN12, TSPAN7, TSPYL5, TUBAL3, TUSC1, UCHL1, UGT2A3, UGT2B11, UGT2B28, UGT3A2, UMODL1, UNC13B, UNC5A, UNC5C, USP9Y, UTY, VAT1L, VCAM1, VCAN, VNN1, VPREB1, VSTM1, VWC2L, VWDE, WWC2, XIRP2, ZAN, ZFP57, ZFY, ZFYVE9, ZNF112, ZNF214, ZNF521, ZNF711, ZNF727, ZSCAN23
Column: 41467_2019_11415_MOESM6_ESM.xls-top_500_genes-LAML
Caption: in each tumor type and found that many developmental pathways were enriched (Supplementary Data **3**)  Supplementary Data 3

Genes (494): ABCC12, ACAN, ACTC1, ADAMDEC1, ADAMTS18, ADAMTS20, ADCYAP1, AEBP1, ALOX15B, AMER3, ANKRD34C, AQP5, AREG, ASIC2, ATP2B3, ATP8A2, BARHL1, BHLHE22, BPIFB2, C11orf87, C1QL3, C1QL4, CA7, CACNG2, CACNG3, CACNG5, CALB2, CALN1, CALY, CAMK1G, CAMK2A, CAMK4, CARNS1, CARTPT, CBLN4, CCDC177, CCK, CCKBR, CCL18, CCL3, CCL3L3, CCL4, CCL4L2, CCNA1, CD163, CD5L, CDH12, CDH9, CDRT4, CFC1, CHGA, CHI3L1, CHI3L2, CHRM3, CHRNA2, CLCA4, CLDN22, CLEC2L, CLEC5A, CLVS1, CLVS2, CNDP1, CNGA3, CNTN5, COL11A1, COL20A1, COL22A1, CPLX2, CPLX3, CPNE4, CPNE6, CPNE7, CRABP1, CREB3L1, CREG2, CRH, CRLF1, CRYAA, CRYM, CSTA, CT45A1, CT45A10, CT45A3, CT45A5, CTAGE8, CTXN3, CXCL10, CXCL14, DACH2, DAO, DCAF12L2, DDI2, DDN, DDX3Y, DEFB119, DEFB124, DES, DGKK, DLK1, DLX1, DLX2, DMRTA2, DPEP1, DRC1, DRD1, DUSP4, ECEL1, EDA2R, EGR4, EIF1AY, EIF4E1B, EIF5AL1, ELSPBP1, EMILIN3, EMX1, EN1, ENTPD3, EPHA6, ERICH3, ERMN, ESX1, ETV4, EVX2, F5, F8A3, FAM163B, FCGBP, FLG, FNDC9, FOSB, FOXD1, FOXD3, FOXE1, FREM3, FRMPD4, FSTL4, FSTL5, FXYD7, GABRA1, GABRA2, GABRA4, GABRA5, GABRB2, GABRG2, GABRG3, GAD2, GALNTL5, GATA5, GDA, GJA3, GJB1, GJB2, GJB6, GJD2, GLP1R, GLRA2, GLRA3, GLS2, GLT1D1, GNG3, GOLGA6D, GOLGA6L2, GOLGA6L6, GOLGA8O, GP1BB, GPR22, GPR26, GPR6, GREM2, GRIN1, GRIN2A, GRIN2B, GRIN3A, GRM5, GRM7, GSTM1, GSX2, GTF2A1L, GZMK, H2AB3, H2AC18, HAND2, HCN1, HIPK4, HLA-DQA2, HLA-DQB2, HOOK1, HOXA10, HOXA11, HOXA13, HOXA7, HOXC4, HOXD10, HOXD3, HOXD4, HOXD8, HOXD9, HPCA, HRH3, HS3ST3A1, HS6ST3, HSFX2, HSFY2, HSPB3, HTR1A, HTR1E, HTR5A, HTR6, ICAM5, IGFBPL1, IGFN1, IL13RA2, IL1B, INSM2, IQSEC3, IRX1, IRX2, IRX5, ISL2, ISLR2, IVL, KCNA1, KCNA4, KCNB2, KCNC2, KCNE5, KCNG3, KCNH5, KCNH7, KCNK9, KCNS1, KCNS2, KCNT1, KCNV1, KDM5D, KIF12, KLHL1, KLK5, KLK7, KNCN, KRABD1, KRT17, KRT222, KRT33A, KRT5, L1CAM, LCN9, LCNL1, LEFTY2, LGR6, LHX1, LHX3, LHX5, LHX9, LINGO2, LMX1A, LRP2, LRTM2, LTF, LYPD6B, LYPD8, MAG, MAGEE2, MAL2, MAP3K19, MAP7D2, MBP, MCHR2, MEPE, MMEL1, MMP7, MNX1, MOBP, MOG, MOXD1, MPPED1, MRAP2, MSTN, MSX2, MYOD1, MYT1L, NDNF, NDST3, NDST4, NEFH, NEFL, NEFM, NELL1, NEURL1, NEUROD2, NEUROD4, NEUROD6, NGB, NKX2-5, NLGN4Y, NLRP4, NMU, NNAT, NPIPA2, NPIPA8, NPTX1, NPTX2, NPY2R, NRG1, NRGN, NTSR1, NUTM2E, NWD2, NXPH2, OCA2, OLFM3, OLFM4, OPALIN, OPRK1, OR14I1, OR2L13, OR4N2, OSR2, OTOG, P2RX2, PACSIN1, PAX1, PAX7, PAX8, PCDH11Y, PCP4L1, PCSK1, PDYN, PENK, PHF24, PIGY, PIRT, PKP1, PNOC, POSTN, POU4F1, PPL, PRKCG, PRKG2, PRLHR, PRMT8, PTER, PTGER3, PTPN5, PTPRN, PTPRR, PVALB, PWP2, PYDC1, RASAL1, RBFOX1, RBFOX3, RBP4, RFPL1, RFPL2, RGS4, RIMBP2, RIMBP3B, RIPK4, RIT2, RNF128, RPE65, RPH3A, RPRML, RPS4Y1, RSPO3, RTN4RL1, RXFP1, RYR2, S100A3, SCARA5, SCGN, SDR16C5, SELL, SEMA3E, SERPINA3, SERPINA5, SERPINE1, SERTM1, SFRP2, SH2D5, SHISA6, SHOX2, SIAH3, SIK1, SKOR2, SLC12A5, SLC14A1, SLC17A6, SLC17A7, SLC17A8, SLC18A3, SLC27A2, SLC30A3, SLC32A1, SLC5A11, SLC6A15, SLC6A17, SLC6A5, SLC6A7, SLC7A10, SLITRK4, SLN, SMCP, SMIM43, SNAP25, SNCB, SNX31, SOCS3, SOHLH1, SOWAHB, SP8, SP9, SPHKAP, SPOCD1, SPRY4, SPTB, SST, SSTR1, SSTR3, ST6GALNAC5, STAC2, STMN2, STYK1, SULT4A1, SUSD5, SV2B, SVOP, SYCE1, SYN2, SYNGR3, SYNPR, SYT1, SYT10, SYT13, SYT4, SYT7, SYTL5, TAC1, TAC3, TBC1D3C, TBC1D3D, TBR1, TBX5, TCERG1L, TECTB, TENM2, TENM3, TERT, TESPA1, TEX26, TLX1, TMEM125, TMEM130, TMEM132D, TMEM196, TMEM215, TMEM233, TMEM235, TMSB4Y, TNFRSF6B, TNNT2, TP53TG3, TP53TG3D, TPSAB1, TRH, TRHDE, TRIM67, TRIM71, TRPC5, TSHR, UBXN10, UNC13C, UNC5D, USH1C, USP17L1, USP9Y, UTY, VEPH1, VGF, VIP, VSNL1, VSTM2A, VWC2L, WIF1, WNT10B, WNT2, WSCD2, XKR7, ZCCHC12, ZFR2, ZFY, ZNF560, ZNF676
Column: 41467_2019_11415_MOESM6_ESM.xls-top_500_genes-LGG
Caption: in each tumor type and found that many developmental pathways were enriched (Supplementary Data **3**)  Supplementary Data 3

Genes (496): ACE2, ACSM1, ACTL8, ADAMTS16, ADGRD1, ADH1C, ADH4, AGR2, AKR1B10, AKR1D1, ALDH3A1, ALPI, ALX3, AMIGO3, AMN, ANKRD35, ANXA8, AP1M2, APOA4, AQP4, AQP8, ARFGEF3, ARPP21, ASCL1, ASPG, ASPHD1, ASXL3, ATRNL1, AVPR1A, B3GNT3, B4GALNT4, BANF2, BARX1, BBOX1, BCL2L10, BEX2, BPIFB2, BTNL8, C12orf56, C9, CA12, CA9, CACNG4, CADM2, CAMK2B, CAPN13, CAPN6, CASR, CCDC177, CCDC187, CCL25, CCNO, CD5L, CDH15, CDH16, CDH19, CDHR2, CDRT4, CDS1, CEACAM20, CELF5, CFAP144, CFAP47, CFAP90, CFHR5, CFTR, CHI3L1, CHL1, CHRNA4, CKMT1A, CKMT1B, CLDN10, CLDN2, CLDN22, CLDN4, CLRN3, CNDP1, CNNM1, CNTFR, CNTN3, CNTNAP4, COCH, COL2A1, COL4A5, COX6A2, COX7B2, CPLX2, CRP, CRYAA, CSAG1, CSMD1, CST1, CST2, CTAG2, CTAGE15, CTNNA2, CTNND2, CTSE, CXCL13, CXCL5, CYP11A1, CYP17A1, CYP19A1, CYP1A1, CYP1A2, CYP26A1, CYP2A13, CYP2A6, CYP2A7, CYP2E1, CYP39A1, CYP3A4, CYP3A7, CYP4F22, CYP7A1, CYP8B1, DACT2, DCAF4L2, DCAF8L1, DCAF8L2, DDX3Y, DDX53, DEFB1, DEFB132, DHRS2, DIO3, DIRAS2, DKK1, DKK4, DLK1, DLX4, DMBT1, DMKN, DNAI1, DNMT3L, DQX1, DSG1, DUOX2, DUOXA2, EEF1A2, EGF, EIF1AY, ELFN1, ELFN2, ELOVL7, EMX1, ENPP5, EPCAM, EPO, EPPK1, EPS8L3, ETV4, EVC, EVPLL, F8A3, FADS6, FAM133A, FAM151A, FAM3B, FBLL1, FBN3, FCAMR, FCN2, FDCSP, FER1L6, FERMT1, FGF19, FGF21, FGFR2, FLG, FNDC5, FOLR1, FOXJ1, FOXN4, FOXO6, FOXP2, FOXQ1, FRAS1, FREM2, FSTL5, FXYD2, GABRA3, GAD1, GAGE1, GAGE2A, GAGE2E, GAL3ST1, GAL3ST2, GCGR, GCK, GDNF, GHRHR, GLRB, GLS2, GLYAT, GNAO1, GNG4, GNGT1, GOLGA6A, GOLGA6B, GOLGA6D, GPC3, GPC5, GPR158, GPR88, GREM2, GRIA3, GRID1, GRM8, GSPT2, GSTA2, GSTM1, GSTT2, GUCY2C, GYS2, H3C8, HAL, HAO2, HAPLN4, HEPACAM, HEPN1, HGFAC, HMCN2, HORMAD2, HOXA10, HOXA13, HOXD10, HPD, HPGD, HSD11B1, HSD17B13, IBSP, IFI27, IGF2, IGF2BP1, IGF2BP3, IGFALS, IGFBPL1, IGSF9, IL1RAPL2, ILDR1, ILDR2, IP6K3, IRX3, ISX, KANK4, KCNB1, KCND3, KCNH8, KCNK9, KCNU1, KDM5D, KLHL34, KRT19, KRT20, KRT23, KRT7, KRT85, KRTCAP3, LCN2, LDHC, LGR5, LHX3, LHX9, LIN28B, LMTK3, LOC102724197, LRCOL1, LRP1B, LRP2, LYPD6, LYPD8, MAFA, MAGEA1, MAGEA12, MAGEA3, MAGEA6, MAGEB17, MAGEB2, MAGEC1, MAGEC2, MAGED4, MAGED4B, MAP7D2, MAPK4, MCCD1, MEI4, MEP1A, MFSD2A, MGAM2, MISP, MME, MOGAT2, MRAP, MRAP2, MROH2A, MSI1, MT1E, MT1G, MT3, MUC13, MUC3A, MUC5B, MUSTN1, MYBPH, MYH4, MYO18B, NALF2, NAP1L2, NAT2, NEBL, NEU4, NKAIN2, NKX6-2, NLGN4Y, NOL4, NOTUM, NPBWR1, NPC1L1, NPIPA8, NPIPB9, NPTX2, NPW, NQO1, NRCAM, NRG1, NTS, NUTM2E, NWD2, OCA2, ODAM, OSR2, OVOL1, OXT, PADI1, PAGE4, PAPPA2, PAQR5, PCDH20, PCK1, PCLO, PDX1, PDZK1IP1, PEG10, PEG3, PGAM2, PGC, PI15, PI3, PIGY, PITX1, PLA2G2A, PLPP2, PNCK, PODXL2, POF1B, PPP2R2C, PRAME, PRAMEF10, PRAMEF15, PRAMEF4, PRAMEF8, PRR15, PRR15L, PRSS12, PRSS3, PRSS8, PTGFR, PTH2R, PWP2, PYCR1, RAB3C, RASL10B, REG1A, REG3A, RELN, RFPL4A, RFPL4B, RGSL1, RHBG, RIMBP3, RIMBP3B, RIMBP3C, ROS1, RPS4Y1, RSPO2, S100P, SAA1, SAA2, SCGN, SCUBE1, SDS, SEMA3E, SEZ6L2, SFN, SFRP5, SIM1, SLC10A1, SLC12A1, SLC13A2, SLC13A3, SLC16A9, SLC1A2, SLC22A1, SLC22A11, SLC22A12, SLC22A31, SLC25A47, SLC26A3, SLC3A1, SLC44A5, SLC5A11, SLC6A11, SLC6A19, SLC6A2, SLC7A10, SLCO1B3, SLCO4C1, SMIM24, SMPX, SNAP25, SOAT2, SPINK1, SPINT1, SPP1, SRD5A2, SSTR5, SSX1, SSX2, SSX2B, ST8SIA3, SULT1C2, SULT4A1, SUSD4, SYT1, SYT8, SYT9, TAT, TBC1D3C, TBC1D3D, TBC1D3I, TDO2, TENM1, TENM2, TERT, TGM3, THRSP, TINAG, TLR9, TM4SF20, TMEM132D, TMEM252, TMEM72, TMEM92, TMPRSS3, TMSB4Y, TRIM50, TRIM54, TRIM55, TRIM71, TRPC5, TSLP, TTC36, TUBB4A, TYRP1, UBXN10, UGT2A1, UGT2B17, UGT3A1, UPK3A, UPP2, UROC1, USH1C, USP9Y, UTS2, UTY, VCX, VCX3A, VNN1, VSTM2L, WFDC2, WNK2, WNK4, WNT4, XAGE1A, XAGE1B, XPNPEP2, YBX2, ZFY, ZIC1, ZIC2, ZIC4, ZIC5, ZNF648, ZNF676, ZNF727
Column: 41467_2019_11415_MOESM6_ESM.xls-top_500_genes-LIHC
Caption: in each tumor type and found that many developmental pathways were enriched (Supplementary Data **3**)  Supplementary Data 3

Genes (496): AADAC, ABCA4, ADGRF1, ADGRF4, ADH1C, ADH7, AGR3, AGTR2, AKAP14, AKR1B10, AKR1C1, AKR1C2, AKR1C3, AKR7A3, ALDH3A1, ALOX15, ALX3, AMBP, AMIGO3, AMY1C, ANKRD34B, ANKRD66, AOC1, APOBEC1, APOBEC4, APOH, AQP2, AQP4, AQP5, ARL14, ARX, ASCL1, ASPNAT, ATP12A, ATP6V0A4, AZGP1, B3GAT1, B3GNT6, B4GALNT4, BAAT, BARX1, BHMT2, BPIFA1, BPIFA2, BPIFB1, BPIFB2, BPIFB4, BRDT, BRINP1, C11orf16, C11orf86, C11orf97, C12orf56, C1QL2, C1orf87, C2orf72, C6, C6orf118, C8A, C8B, CA10, CA9, CACNA1B, CACNA2D2, CACNG4, CACNG6, CADM2, CALCA, CAPN6, CAPSL, CBY2, CCDC190, CCDC33, CD1A, CD207, CDA, CDH16, CDKN2A, CDSN, CDX2, CEACAM5, CFAP126, CFAP77, CFAP95, CHIA, CHST9, CIMIP1, CIMIP2C, CLDN10, CLDN18, CLDN2, CLDN22, CLDN6, CLDN8, CLPSL1, CNGA3, CNNM1, CNTNAP2, COL11A1, COL17A1, COL25A1, CPB2, CPLX2, CPS1, CRABP1, CRABP2, CRISP2, CRISP3, CRLF1, CSAG1, CST1, CST4, CT83, CTNND2, CTSE, CWH43, CXCL14, CXCL5, CXCL6, CYP24A1, CYP2C18, CYP4B1, CYP4F11, DACT2, DCANP1, DDC, DDI2, DDX3Y, DDX43, DEFB1, DEFB4A, DKK1, DLL3, DLX6, DMBT1, DMRT3, DMRTA2, DNAH9, DNAI2, DNAJC12, DPP10, DRD1, DRGX, DUSP9, EDAR, EEF1A2, EFNA2, EIF1AY, EN2, ENPP3, EPHA7, EPS8L3, EREG, ERICH3, ERN2, ERVV-1, F11, F8A3, FAM133A, FAM216B, FBN3, FEZF1, FGA, FGB, FGF19, FGFBP1, FGG, FGL1, FOXD3, FOXE1, FOXI3, FUT6, FXYD4, FZD9, GABRA3, GABRB3, GAL, GFRA3, GGTLC1, GJB1, GJB3, GJB5, GJB6, GJB7, GKN2, GLB1L3, GNGT1, GP1BB, GPAT2, GPR158, GPR87, GPX2, GSTA1, GSTA2, GSTM1, H2AC8, HABP2, HAVCR1, HCN4, HGD, HHIP, HHIPL2, HHLA2, HMGA2, HMGCS2, HNF1A, HNF4A, HORMAD1, HOXA10, HOXB13, HOXB8, HOXB9, HOXC10, HOXC11, HOXC13, HOXC5, HOXC8, HOXC9, HOXD1, HOXD10, HOXD4, HP, HS3ST5, HS3ST6, HSFX2, HTR3A, IBSP, IFNE, IGF2BP3, IGFBP1, IL1RAPL2, IL31RA, IL36RN, IL37, INA, INHA, IP6K3, IRX1, IRX2, IRX6, ISL1, ITIH6, ITLN2, ITPKA, IVL, KDM5D, KIF1A, KLK10, KLK11, KLK12, KLK13, KLK5, KLK6, KLK7, KLK8, KRT14, KRT16, KRT17, KRT23, KRT4, KRT6A, KRT6B, KRT6C, KRT83, KRTAP4-1, LCT, LDHC, LGALS7, LGALS9B, LGI3, LGSN, LHCGR, LHFPL3, LHFPL4, LHX5, LRP2, LRRC31, LRRTM1, LY6D, LY6K, LYPD6, LYPD6B, MAGEA2, MAGEA3, MAGEA6, MAPK4, MMP13, MORN5, MROH2A, MS4A15, MS4A8, MSLN, MSMB, MUC13, MUC16, MUC21, MUC22, MUC3A, MUC4, MUC5AC, MUC5B, MYBPH, MYBPHL, MYEOV, NELL1, NKAIN3, NKX1-2, NLGN4Y, NLRP2, NMNAT2, NPBWR1, NPIPA2, NPIPA8, NPIPB15, NPTX1, NR0B1, NR0B2, NT5C1A, OGDHL, OPRK1, PADI1, PADI3, PAEP, PAH, PAX7, PCDH20, PCP4, PCP4L1, PCSK1N, PCSK2, PCSK9, PDX1, PEBP4, PEG10, PGC, PGLYRP3, PGLYRP4, PHACTR3, PIGR, PIGY, PIP, PITX2, PKHD1, PKP1, PLA2G12B, PLA2G1B, PLA2G3, PLD5, PLEKHG4B, PLEKHS1, PLPPR1, POF1B, POPDC3, POU2AF2, POU3F2, POU4F1, POU6F2, PPP1R14D, PPP1R1B, PPP2R2C, PRAME, PRLR, PRMT8, PROM1, PRR15, PRSS1, PRSS2, PRSS21, PSCA, PSG4, PTPRN, PTPRT, PTPRZ1, PWP2, RGS7, RIMBP2, RIMBP3B, RNF183, RNF186, RPS4Y1, S100P, SACK1B, SALL3, SCGB1A1, SCGB2A1, SCGB3A1, SCGB3A2, SCTR, SERPINA4, SERPINB3, SERPINB4, SERPINB5, SERPINB7, SERPIND1, SERTM1, SFTPA1, SFTPA2, SFTPB, SFTPC, SFTPD, SIK1, SIX2, SLC13A2, SLC1A7, SLC26A9, SLC44A5, SLC5A1, SLC5A8, SLC6A11, SLC6A15, SLC6A3, SLC7A10, SLC7A4, SLC9A2, SLCO1B3, SMC1B, SMIM24, SMOC1, SOSTDC1, SOX2, SOX21, SP8, SPAG6, SPINK1, SPMAP2, SPMIP6, SPOCK3, SPRR1A, SPRR1B, SPRR2D, SPRR3, SPTB, SPTSSB, STOML3, SULT4A1, SYT12, SYT13, TBC1D3C, TBC1D3D, TBX18, TCN1, TDRD5, TEKT1, TESC, TFAP2D, TFF1, TFF3, TFPI2, THPO, TINAG, TM4SF4, TM4SF5, TMEFF1, TMEM132D, TMEM190, TMEM215, TMEM229A, TMEM59L, TMEM63C, TMPRSS11E, TMPRSS6, TMSB4Y, TNNC2, TNNI3, TNNT1, TNS4, TP53TG3D, TPSD1, TRIM15, TRIM29, TRIM54, TSPAN8, TTC29, UCHL1, UCN3, UMODL1, UNC93A, USH1C, USP9Y, UTY, VGLL1, VIL1, VSIG1, VTCN1, WDR38, WDR72, WIF1, XAGE1A, XAGE1B, XAGE2, YBX2, ZBBX, ZFP57, ZFY, ZIC2, ZIC5
Column: 41467_2019_11415_MOESM6_ESM.xls-top_500_genes-LUAD
Caption: in each tumor type and found that many developmental pathways were enriched (Supplementary Data **3**)  Supplementary Data 3

Genes (498): A2ML1, AADACL2, ADAM23, ADCY10, ADCY8, ADD2, ADH1B, ADH1C, ADH7, AGR3, AGTR2, AKR1B10, AKR1C1, AKR1C2, AKR1C3, ALDH3A1, ALOX15, ALX1, ALX3, AMIGO3, AMTN, AMY1C, ANXA10, AQP4, AQP5, ARL14, ATP12A, ATP13A5, ATP4A, ATRNL1, BARX1, BARX2, BEX1, BPIFA1, BPIFB1, BPIFB2, C11orf87, C16orf89, C1orf87, C4BPA, C6orf118, C6orf15, CA9, CACNG4, CALB1, CALB2, CALML5, CAPNS2, CARD18, CASP14, CBLN2, CCDC190, CCNA1, CDH12, CDKN2A, CDSN, CDX2, CEACAM5, CEACAM7, CEL, CES1, CFAP126, CFHR4, CHGA, CHIA, CHP2, CHST9, CIMIP1, CLCA4, CLDN10, CLDN18, CLDN22, CLDN8, CLEC2L, CNTNAP2, CPA6, CPLX2, CRABP1, CRCT1, CRISP2, CRNN, CSAG1, CSMD1, CST1, CT45A1, CT45A10, CT45A3, CT45A5, CT83, CTAG2, CTAGE6, CWH43, CXCL6, CYP24A1, CYP26A1, CYP4B1, CYP4F11, CYP4F2, CYP4F3, DACT2, DAPL1, DCAF12L2, DDI2, DDX3Y, DDX43, DEFB1, DEFB4A, DIRAS2, DLX1, DMBT1, DMRT2, DMRT3, DMRTA2, DPPA2, EEF1A2, EIF1AY, EMILIN3, EMX1, EN1, EN2, EPGN, EPHA6, EPHA7, ERICH3, F8A3, FAM133A, FAM25A, FAM3B, FBN2, FER1L6, FETUB, FEZF1, FGA, FGF19, FGFBP2, FGG, FOLR1, FOXI1, FOXI3, FOXJ1, FOXL2, FOXN1, FREM2, FSTL5, GABRA5, GABRG2, GABRG3, GAGE12F, GAGE12G, GAGE13, GAGE2A, GAGE2E, GALNT13, GAST, GATA4, GDA, GGTLC1, GGTLC3, GJB6, GKN2, GLYATL2, GMNC, GOLGA6L1, GOLGA6L2, GP1BB, GPC3, GPR149, GPR15LG, GPR50, GPX2, GSTA1, GSTA2, GSTM1, HAND2, HBE1, HMGCS2, HMX1, HORMAD1, HOXB13, HOXB9, HOXC10, HOXC11, HOXC12, HOXD13, HOXD4, HP, HS3ST4, HS3ST5, HS3ST6, HS6ST3, HSFX2, HSPB3, HTR2C, IFNE, IGF2BP1, IGFL1, IL20RB, IL36A, IL36B, IL36G, IL36RN, INA, IRS4, IRX1, IRX4, ISL1, IVL, JAKMIP3, KCNH1, KCNK2, KDM5D, KIAA1549L, KIF1A, KLK10, KLK11, KLK12, KLK13, KLK5, KLK6, KLK7, KLK8, KPRP, KRT1, KRT13, KRT14, KRT23, KRT24, KRT31, KRT4, KRT6C, KRT75, KRT77, KRTAP19-1, KRTDAP, LAMA1, LCE1C, LCE1F, LCE3A, LCE3D, LCE3E, LGALS7, LGALS7B, LGI3, LGR5, LHFPL3, LHX1, LHX5, LIN28B, LINGO2, LRP1B, LRRC4, LRRTM1, LY6D, LY6G6C, LYPD2, LYPD8, MAGEA1, MAGEA10, MAGEA11, MAGEA12, MAGEA2, MAGEA2B, MAGEA3, MAGEA4, MAGEA6, MAGEA9, MAGEA9B, MAGEB2, MAGEC1, MAGEC2, MAP7D2, MEGF10, MEIOB, MKRN3, MMP10, MMP13, MMP3, MPPED1, MRAP2, MS4A8, MSLN, MSMB, MUC13, MUC16, MUC2, MUC21, MUC5AC, MUC5B, MYO18B, MYO3A, NAPSA, NECAB2, NEFL, NEFM, NELL1, NGB, NHLH2, NIPAL4, NKAIN2, NKX1-2, NKX2-5, NLGN4Y, NLRP2, NOS1, NOS2, NPBWR1, NPIPA2, NPPC, NR0B1, NRXN1, NTRK2, NTS, NUDT10, NXF2B, OCA2, OLFM1, OLFM4, OOEP, OPRK1, OR6C70, OSGIN1, OTOP3, OTX2, PADI1, PADI3, PAPPA2, PAX1, PAX7, PCDH19, PCSK2, PDX1, PEBP4, PENK, PGC, PGLYRP3, PHF24, PI3, PIGR, PIGY, PIP, PITX2, PKHD1, PLA2G2F, PLEKHS1, POPDC3, POTEF, POU2AF2, POU4F1, PRAC2, PRDM13, PRLR, PROM1, PRR18, PRR9, PRSS2, PRSS21, PRSS3, PSG4, PTH2R, PTPN20, PTPRT, PWP2, QRFPR, REG1A, RGS6, RHCG, RIMBP3B, RIMS4, RIPPLY2, RNASE7, RPS4Y1, RPTN, S100A12, S100A7, S100A7A, S100A8, S100A9, S100P, SACK1A, SACK1C, SAGE1, SALL1, SALL3, SBSN, SCGB1A1, SCGB3A1, SCN2A, SCN9A, SDR9C7, SERPINB11, SERPINB12, SERPINB13, SERPINB2, SERPINB3, SERPINB4, SERPINB7, SERPIND1, SERTM1, SFRP1, SFRP5, SFTA2, SFTPA1, SFTPA2, SFTPB, SFTPC, SFTPD, SHISA6, SIK1, SIX3, SLC18A3, SLC34A2, SLC39A2, SLC5A7, SLC5A8, SLC6A11, SLC6A15, SLC6A2, SLC7A11, SLCO1B3, SLURP1, SMOC1, SNX31, SOHLH1, SOST, SP8, SPAG6, SPESP1, SPINK7, SPMAP2, SPOCK3, SPRR1A, SPRR1B, SPRR2A, SPRR2B, SPRR2D, SPRR2E, SPRR2F, SPRR2G, SPRR3, SPRR4, SPTSSB, STOML3, STXBP5L, SULT1E1, SULT4A1, SYCP2L, SYT13, TBC1D3C, TBC1D3D, TBL1Y, TBX18, TBX20, TCN1, TDRD5, TEKT1, TENM2, TEX15, TFAP2B, TGM3, TLX1, TLX3, TMEM178B, TMEM179, TMPRSS11A, TMPRSS11D, TMPRSS11E, TMPRSS11F, TMSB4Y, TNNI3, TOX3, TP53AIP1, TP53TG3, TP53TG3B, TP53TG3C, TP53TG3D, TP53TG3F, TRDN, TUBB4A, UCHL1, UNC93A, UPK1B, USP9Y, UTY, VAX1, VCX, VCX3A, VIL1, VTCN1, WIF1, WSCD2, XAGE1A, XAGE1B, ZFP57, ZFY, ZIC1, ZIC4, ZNF229, ZNF280A
Column: 41467_2019_11415_MOESM6_ESM.xls-top_500_genes-LUSC
Caption: in each tumor type and found that many developmental pathways were enriched (Supplementary Data **3**)  Supplementary Data 3

Paper: PMC6687785 (part 2 of 4)
